Paper: PMC10040735
Source: Rummagene, which extracts columns of genes from supplementary tables. Genes are given as human symbols even where the study used another organism, and not in the table's order.

Column: mmc5.xlsx-M4_profile-Gene
Caption: the five region-specific OL modules by differential transcription, stability, and splicing (Figure 4A and **Table S4**)  Table S4. Module profiling by differential transcription, stability, splicing, and regulation, related to Figure 4
Genes (946): AAGAB ABHD6 ABHD8 ABI1 ABI2 ABR ABRACL ACAP3 ACKR2 ACTN1 ACTR3B ADAR ADCK1 ADCY2 ADCY9 ADD2 ADGRA1 ADGRB2 ADGRD1 ADGRE1 ADGRL1 ADNP2 ADRA1A ADRA2C AFF3 AGAP2 AJAP1 AK5 AKAP5 ALCAM ALOX12B AMIGO1 AMZ1 ANKRD12 ANKRD17 ANKRD33B ANKRD34A ANKRD34C ANKRD45 ANKS1B ANO3 AP1B1 AP1M1 APC AR ARC ARF3 ARHGAP1 ARHGAP20 ARHGAP32 ARHGAP35 ARHGEF17 ARHGEF25 ARHGEF4 ARHGEF9 ARIH1 ARMCX4 ARPP19 ARRB1 ARX ASIC2 ASPHD2 ASTN1 ATL1 ATMIN ATP2B1 ATP2B4 ATRNL1 ATXN1 ATXN2 B3GAT1 B4GALT2 B4GALT6 BAALC BAG2 BAHD1 BAIAP2L2 BASP1 BBS1 BCL11A BCOR BDNF BEAN1 BEGAIN BHLHE40 BMP3 BMPR2 BOK BRAF BRINP1 BRINP2 BRSK1 BRSK2 BSN BTBD10 BTRC C1QL3 C2CD3 CABYR CACNA1I CACNA2D1 CACNB1 CACNB3 CACNG3 CACNG8 CADM2 CALHM2 CALHM5 CALM1 CAMK1D CAMK1G CAMK2A CAMK2G CAMK2N1 CAMKK1 CAMKK2 CAMKV CAP2 CAPN12 CARF CARM1 CASK CASS4 CASTOR2 CBFA2T3 CBLN4 CBX6 CCDC177 CCDC32 CCK CCN4 CCND1 CCND2 CCNG1 CD34 CD53 CDC27 CDH12 CDH9 CDK14 CDK17 CDK5R1 CDK5R2 CDK7 CDKL5 CDS2 CDSN CELF2 CELF3 CELF4 CEP170B CEP19 CEP68 CERS6 CHD3 CHD5 CHN1 CHRM1 CHRM3 CHRNA7 CHST1 CIC CINP CITED4 CLDN22 CLOCK CLSTN1 CLSTN2 CLVS2 CMTM4 CNKSR2 CNRIP1 CNTN1 CNTNAP3 COBL COG7 COL25A1 COPG2 CORO1A CORT CPNE4 CPNE5 CPNE8 CREG2 CRHBP CRY2 CSPG5 CSRNP2 CSRNP3 CTIF CTNND2 CTXN1 CUL2 CUL5 CX3CL1 CXCL14 CYB561 CYP46A1 CYP4X1 CYRIA CYRIB CYS1 DAG1 DAPK1 DBN1 DCAF12L1 DCAF6 DCAF7 DCK DCLK1 DCUN1D3 DDIT4L DDX25 DENND1A DIO2 DIP2C DISP2 DKK3 DKKL1 DLG2 DLG3 DLG4 DLGAP2 DLGAP3 DLGAP4 DLX1 DLX2 DMTN DNAAF11 DNAJC6 DNAL1 DOC2A DOCK3 DOK7 DPF1 DPYSL3 DRC2 DSCAM DUSP14 DUSP6 DUSP8 DYNC2I2 DYRK2 DYRK3 DZANK1 EEF1A2 EFHD2 EFNA5 EGR1 EGR2 EGR3 EGR4 EHMT2 ELFN1 ELFN2 ELMOD1 EMX1 EMX2 ENC1 ENDOV ENO2 EPC2 EPHA4 EPHA5 EPHB3 EPHX2 EPHX4 ERC2 ERCC6 ERMAP ETV5 EXOC6 EXTL1 FAM120A FAM131A FAM169A FAM78B FAM81A FAXC FBXL16 FBXL17 FBXO11 FBXO31 FBXO41 FBXW7 FEM1B FGF12 FGF13 FHIP1B FHOD3 FLRT2 FMN1 FMNL1 FOSB FOSL2 FOXG1 FOXJ3 FOXK2 FOXP1 FRMPD3 FRMPD4 FXYD6 FZD3 GABBR1 GABRA3 GABRA4 GABRB1 GABRB3 GABRG3 GALNT3 GALNT9 GAS2L1 GDA GFRA2 GFRA4 GGPS1 GIT1 GLS GLT8D2 GNA11 GNAQ GNAZ GNG4 GNPNAT1 GPC5 GPD1L GPM6A GPR26 GPR45 GRHL1 GRIK3 GRIK5 GRIN2B GRIP1 GRK2 GRM2 GSG1L GSK3B GUCY1A1 GUCY1A2 HAPLN1 HAVCR2 HCFC1 HDGFL3 HEATR5B HES5 HIVEP1 HIVEP3 HJV HLF HNMT HOMER1 HOMER2 HPCAL4 HRH3 HS3ST2 HS3ST4 HSD17B7 HSPA12A HTR1F HTR5A HUNK HUWE1 HYCC2 ICA1L ID2 IDO2 IER5 IFIH1 IFT122 IFT56 IFT81 IGFBP4 IGIP IGSF10 IL34 IL6R ILDR2 IMPACT INHBA INKA2 INSM1 IP6K1 IQSEC2 IQSEC3 IRGQ ITPRID1 JAKMIP2 JAZF1 JCHAIN JMJD4 JOSD1 JPH3 JPT1 JUNB KALRN KANSL1 KANSL3 KCNA2 KCNAB2 KCNB1 KCNC2 KCNF1 KCNH1 KCNH3 KCNIP2 KCNIP3 KCNJ11 KCNJ3 KCNJ4 KCNJ6 KCNMB4 KCNN1 KCNQ2 KCNQ5 KCNS2 KCNS3 KCTD1 KDM5B KDM7A KHDRBS3 KIAA1217 KIF3B KIF5C KIFC2 KLF10 KLF12 KLF16 KLF5 KLHL29 KLHL34 KMT2D KPNA1 KPNA3 KRT12 KSR2 L2HGDH LANCL2 LARGE1 LASP1 LCLAT1 LDB2 LGI1 LHX2 LHX6 LIMA1 LIN7B LINGO1 LIX1 LMBRD2 LMO7 LMTK2 LPIN2 LRATD1 LRP11 LRP3 LRRC4 LRRC4C LRRC55 LRRC7 LRRTM1 LRRTM2 LRTM2 LURAP1L LY6E LYNX1 LYPD6 LYRM4 MAFB MAGED1 MAL2 MAN1A2 MAP1A MAP1B MAP1S MAP2 MAP2K1 MAP2K4 MAP4K3 MAP9 MAPK1 MAPK10 MAPK14 MAPK4 MAPK8 MAPKBP1 MARF1 MAS1 MBOAT7 MCTP2 MED13L MEF2A MEF2C MEST MET MEX3A MFN2 MGAT4A MGAT5B MGLL MIDN MIGA1 MINPP1 MLIP MLLT1 MMD MMP17 MN1 MPEG1 MPPED1 MPPED2 MPV17L MRAS MRPS25 MRTFA MRTFB MTMR1 MTMR12 MTMR3 MTMR7 MTPN MTURN MYADM MYCBP2 MYCN MYL4 MYO18A MYRIP MYT1L NANOS1 NAPB NAT14 NAV3 NCALD NCAN NCKAP1 NDRG4 NECAB1 NEDD4L NEK10 NEU2 NEURL1B NFYB NGEF NIM1K NIP7 NIPSNAP1 NISCH NKX3-1 NLGN2 NLGN3 NLK NLN NOC4L NOG NOL4 NOL6 NOS1AP NOVA2 NPAS2 NPHP4 NPR3 NPTN NPTX1 NPTXR NR2C2 NR2F1 NR4A1 NRARP NRCAM NRGN NRN1 NRSN1 NRXN1 NSG2 NSMF NTSR1 NUMBL NWD2 NXPH1 OGA OLFM1 OPCML OSBP2 OSBPL1A OTULINL OTX1 OXTR PACS1 PAK5 PAK6 PALM PALM2AKAP2 PARVA PAXIP1 PBX1 PCDH10 PCDH8 PCDHB13 PCDHB16 PCSK2 PCSK5 PDCD4 PDE1A PDE2A PDE4A PDE8B PDP1 PDPK1 PDZD2 PDZRN3 PFKL PGM2L1 PGR PHACTR1 PHF24 PHYHIP PIANP PIGQ PIK3R4 PIM2 PIP4K2B PIP4K2C PIP5K1C PITPNM2 PKIA PLA2G15 PLAAT1 PLCB1 PLCD3 PLD3 PLEC PLEK PLEKHM3 PLK2 PLPPR2 PLPPR5 PLXNA1 PLXNA2 PNCK PNMA1 PNMA2 PNMA8A PNPLA8 POU6F1 PPFIA3 PPM1A PPM1E PPM1H PPME1 PPP1R3D PPP2R2C PPP3CA PPP3CB PPP3R1 PREPL PRICKLE1 PRICKLE2 PRKAA2 PRKAR1B PRKCA PRKCB PRR36 PRRG3 PRSS22 PSD PSD3 PTEN PTGS2 PTK2B PTPN12 PTPN3 PTPN9 PTPRJ PTPRN2 PTPRT PURB PWWP2B QTMAN R3HDM2 RAB11FIP3 RAB11FIP5 RAB15 RAB27B RAB3B RAB40B RAB6A RAB6B RAI2 RALYL RAP1GAP2 RAP2A RAP2C RAPGEF1 RAPGEF4 RAPGEF5 RAPGEFL1 RASAL1 RASAL2 RASGEF1A RASGEF1C RASGRF1 RASGRP1 RASL10A RASL10B RBM20 RBP4 RCOR2 RELT RGL1 RGS4 RGS7 RHOBTB2 RHOF RIMBP2 RIN1 RIPOR1 RIPOR2 RNF150 RNF157 RNF166 RNF170 RNF217 RNF39 RPRM RPRML RPS6KC1 RPUSD1 RRAGD RSPO3 RTL4 RTN1 RTN4R RUNDC3B RWDD2A SACS SAG SATB1 SATB2 SCAI SCG5 SCMH1 SCN1B SCN2B SCN8A SCRT1 SEC14L1 SEC16A SEC23A SELENOI SENP2 SERPINE2 SEZ6L SFMBT1 SFXN3 SGIP1 SGSM2 SGTB SH2D3C SH3RF3 SHANK1 SHANK2 SHANK3 SHC3 SHISA7 SHISA9 SIPA1L1 SIRPA SLC16A14 SLC16A2 SLC17A7 SLC1A1 SLC24A2 SLC24A3 SLC24A4 SLC25A14 SLC2A13 SLC2A3 SLC30A4 SLC35F1 SLC39A10 SLC4A8 SLC6A17 SLC6A7 SLC7A11 SLC7A8 SLC8A2 SLCO4C1 SLITRK2 SLITRK3 SLITRK5 SLMAP SMAD3 SMARCAL1 SMIM13 SMPD3 SMYD5 SNAP47 SNCA SNPH SNTG2 SNX7 SOBP SOCS2 SOCS7 SORBS2 SOX5 SOX6 SPATA2L SPATA31F3 SPEG SPI1 SPIN1 SPRN SRCAP SRR SS18L1 SSBP2 SSTR3 SSTR4 SSX2IP ST8SIA3 STAC2 STAU2 STK16 STK25 STK32C STK4 STRN4 STXBP5 SUN1 SUSD1 SV2B SVOP SWAP70 SYN1 SYN2 SYN3 SYNGAP1 SYNGR1 SYNJ1 SYNPO SYP SYT1 SYT13 SYT16 SYT17 SYT5 SYT7 TAFA1 TANC2 TBC1D24 TBC1D30 TBCK TBK1 TBKBP1 TBR1 TECPR2 TENM2 THG1L THRB TIAM2 TIPARP TLCD5 TLK1 TMEM121B TMEM132B TMEM151B TMEM179 TMEM200A TMEM215 TMEM38A TMTC1 TMX4 TNFRSF19 TNNC1 TNPO2 TOMM20 TOX TOX3 TRAK1 TRERF1 TRIM33 TRIM37 TRIM44 TRIM66 TRPC6 TRRAP TSC22D1 TSHZ3 TSNAX TSPAN13 TSPYL5 TTBK1 TTC19 TTL TTLL1 TTLL11 TTPAL TUBG2 TUSC3 TUT1 UBE2QL1 UBR4 UBTD2 UBXN2B UNC5A USP11 USP20 USP29 USP32 USP34 USP49 VAMP2 VAMP4 VGLL3 VOPP1 VPS37B VPS41 VPS50 VSTM2A VSTM2B WASF1 WASL WDR13 WDR35 WDR47 WDR54 WIPF2 WNT2 WNT4 XPNPEP3 XPOT XPR1 ZBTB32 ZBTB8A ZC2HC1A ZDHHC21 ZDHHC23 ZFP92 ZFR ZMAT4 ZMIZ2 ZNF106 ZNF148 ZNF483

Column: mmc5.xlsx-M8_profile-Gene
Genes (666): AAMDC ABCF1 ABHD17A ABHD4 ACBD3 ACER2 ACSF2 ACTB ACY3 ACYP1 ACYP2 ADA ADAM19 ADAMTS4 ADAP1 ADIPOR1 ADORA1 ADPRM ADRM1 AFF1 AGAP1 AGGF1 AGO1 AGPAT3 AGPAT4 AIF1L AIMP1 AKT1S1 ALDH16A1 ALKBH5 AMD1 ANKIB1 ANO10 ANP32E AP3S2 APBA3 APH1A APLN APLP2 APOD ARAP1 ARFGAP3 ARFGEF2 ARHGAP23 ARHGDIA ARL2 ARL8A ARMC5 ARPC1A ASAH2 ASB1 ATG10 ATIC ATP11A ATP5MC2 ATP5MK ATP6AP1 ATP6V1F ATP9A ATXN7L3B BACH1 BAG3 BANF1 BCAT1 BCL2L1 BHLHE41 BIN1 BLOC1S1 BLOC1S3 BMPR1A BOLA1 BPNT2 BRD2 BRD3 C2CD2 CACTIN CADM4 CANT1 CASQ1 CBX5 CCDC12 CCDC28B CCDC97 CCND3 CCS CD63 CDC123 CDC42EP1 CDC42SE1 CDC50A CDH20 CDIP1 CDKN1A CDR2 CDV3 CFL2 CIAO2A CIB1 CIRSR CLCN6 CLDN14 CLN8 CLTA CNPY3 COL11A2 COLEC11 COMMD3 COMMD6 COMMD7 COMMD9 CPEB2 CREB3L2 CRIPTO CSF1 CSNK1D CSNK2A1 CTSZ CUEDC1 CUTA CXXC5 CYB5B CYP51A1 CYTH1 DACT3 DAPK2 DBI DBNDD2 DBT DCAF8 DDAH2 DDIT4 DDRGK1 DEF8 DERL1 DHCR24 DICER1 DMRTA1 DMWD DNAJB2 DNAJC7 DOCK1 DPM3 DPYSL5 DSTN DUSP15 DUSP26 DUSP7 DYNC1I2 DYNLRB1 DYNLT2B EDEM1 EDEM2 EEF1E1 EIF2S2 EIF4B EIF4H EIF6 ELAVL3 ELOB ELOC EMC10 EMILIN2 EML2 ENPP1 ENPP3 ENTPD5 ENTREP1 EPHB1 ETFRF1 EVI5L EXOSC3 EXOSC4 EXOSC5 FAM181B FAM53C FAM89B FBRS FBXO32 FDPS FKBP1A FKBP4 FNDC5 FNTB FOXJ1 FOXO4 FRG1 FRMD8 FSCN1 FXR2 G3BP1 GAB2 GABARAP GADD45GIP1 GAL3ST1 GALC GAREM2 GART GCC1 GGCT GJB1 GJC2 GLO1 GLOD4 GLTP GLUL GM2A GNA12 GNA13 GNG11 GOLGA3 GOLGA7 GOLIM4 GOSR2 GPAT4 GPR62 GRAMD2B GRB2 GSN GTF2H5 GTF3C6 GXYLT1 H3-3B HAPLN2 HARS1 HAUS8 HCN2 HDHD2 HHATL HIPK2 HMBOX1 HMGCS1 HNRNPC HNRNPUL1 HOXA9 HOXB7 HOXD8 HS6ST1 HSBP1 HSPA1B HSPD1 HSPE1 HTATSF1 HUS1 HYCC1 IBTK IDI1 IGSF8 IMMP1L IMP3 INSIG1 IPPK IRF2BP2 ISCU ITGAD IVD JAKMIP3 JARID2 JOSD2 KAT5 KAZN KBTBD3 KCNJ10 KCNJ14 KCNK13 KCTD13 KCTD7 KIF1B KIF21A KLF11 KLF15 KLHL2 KLK6 KMT5A KPNB1 KTN1 LAMTOR2 LARP6 LBH LDLR LDLRAP1 LHFPL2 LIG1 LMNB1 LPAR1 LRP6 LRRC4B LRRC58 LRRC61 LRRC75B LSM4 LSM7 LY6G6F MAD1L1 MAFK MAGOH MAN2A2 MAP1LC3B MAP3K11 MAP4K4 MAP7D1 MAPK3 MAPKAPK2 MAPT MARCKSL1 MCEE MCL1 MCRIP1 MED11 MED18 MED28 MEPCE METRN MICALL1 MICU1 MID1IP1 MIDEAS MIF MKRN3 MLEC MLF2 MMADHC MMP15 MOB3B MON1B MPST MRFAP1 MRPL13 MRPL20 MRPL24 MRPL48 MRPL58 MRPS16 MRPS28 MRPS6 MTCH1 MTHFD2 MTMR6 MVB12B MYDGF MYO1E NABP2 NACAD NANS NCSTN NDST1 NDUFA1 NDUFA11 NDUFA13 NDUFA7 NDUFAF2 NDUFB11 NDUFS7 NECTIN1 NELFE NF2 NFIC NFIX NHLRC1 NIPA1 NIPAL4 NKAIN1 NKIRAS2 NOSIP NPAS3 NPB NRAS NRBP2 NSMCE3 NUCKS1 NUDT16L1 NUDT9 OARD1 OLFML1 OLIG1 OLIG2 ORAI1 ORMDL2 OSTF1 OTUD7B PABIR2 PADI2 PAIP2B PAK2 PANX2 PAQR7 PAQR8 PARK7 PATZ1 PCBP4 PDCD5 PDCD6 PDGFA PDK2 PDLIM1 PDP2 PDRG1 PEDS1 PFDN6 PGP PGPEP1 PHACTR4 PHC2 PHF5A PHKB PHLDA3 PHLDB1 PHPT1 PIEZO2 PIGA PIGL PIGQ PIGS PIK3C2B PKMYT1 PLA2G12A PLA2G3 PLA2G4A PLAGL1 PLEKHB1 PLEKHG3 PLEKHJ1 PLIN3 PLIN4 PMVK POLL POLR1H POLR2J POLR3E PON2 POP5 PPHLN1 PPP1R14A PPP1R21 PPP1R35 PPP1R3F PPP2CB PRCC PRELID3B PROB1 PRR18 PSEN2 PSMB3 PSMB6 PSMD3 PSME3IP1 PTDSS1 PTGES3 PTMA PTP4A1 PTPRF PYCR2 RAB11B RAB1B RAB21 RAB37 RAB4A RABAC1 RABL3 RAC1 RAD51D RAD54L2 RANGRF RASA3 RASSF2 RBM15B RBM17 RBM42 REXO2 RGMA RHOBTB3 RHOU RHOV RNF167 RNF181 RNF185 RNF187 RNF214 RNF220 RNF4 RNF5 RNF7 RNF8 RNPEPL1 ROMO1 RPA3 RPL36AL RRBP1 RXRB S100A16 SALL1 SAMD10 SART1 SCAP SCARB2 SCCPDH SCRIB SDF4 SEC11C SEC14L5 SEC22B SEC61G SELENOS SELENOT SERF2 SERP1 SETD3 SETD7 SF3B2 SF3B5 SFPQ SFR1 SH3BGRL3 SH3BP5L SHB SHISA4 SHTN1 SIVA1 SKAP2 SLC20A2 SLC27A4 SLC34A3 SLC35A2 SLC35E4 SLC39A1 SLC39A3 SLC39A9 SLC43A2 SLC45A3 SLC4A2 SLC6A8 SLC6A9 SLCO3A1 SLIRP SMAD5 SMAD7 SMAP2 SMARCD1 SMIM11 SMIM15 SMIM8 SNRPC SNRPD3 SNX12 SNX15 SNX18 SNX27 SNX3 SNX6 SORBS3 SORT1 SPHK2 SPRR1A SQLE SRCIN1 SRD5A1 SRP14 SRP19 SRXN1 SS18 SSR2 SSR3 ST3GAL3 ST3GAL4 STIP1 STK39 STMN1 STON2 SUN2 SUPT7L SURF1 SV2C SYNGR2 TADA2B TAF3 TBC1D10B TBC1D13 TBC1D14 TBC1D22B TBCA TBCB TERF2 TEX2 TEX261 TEX264 TFEB TGFA THRAP3 THTPA TIMMDC1 TIMP2 TM9SF3 TMBIM6 TMCC2 TMCC3 TMED2 TMEM117 TMEM125 TMEM14C TMEM151A TMEM205 TMEM219 TMEM223 TMEM229B TMEM237 TMEM278 TMEM50A TMSB4X TNNI1 TOM1L2 TOMM22 TOR1AIP1 TOR1AIP2 TPM2 TPM3 TPRG1L TRADD TRAPPC6A TRIM16 TRIM35 TRIP4 TRMT112 TSC22D4 TSPAN14 TST TTC1 TUBA1A TUBB3 TULP4 TXLNA U2AF1 UBALD2 UBAP1 UBC UBE2A UBE2H UBE2M UNC5B UQCC3 URM1 USP31 VAT1 VHL VPS26C VPS4A VWA5A WBP11 WBP2 WDR46 WDR81 WIZ WRAP53 WSCD1 XPC XRCC3 XTBD1 YARS1 YIPF4 YPEL3 YWHAE ZBTB16 ZBTB7B ZC4H2 ZCCHC17 ZCCHC24 ZFHX3 ZFYVE19

Column: mmc5.xlsx-M9_profile-Gene
Genes (610): ABCA2 ABHD12 ABL1 ACAP2 ACOT1 ACOT7 ACTR1A ADAM10 ADAM15 ADAM9 ADAMTSL4 ADH5 ADIPOR2 ADO AFAP1 AGMO AHSA1 AK3 AMDHD2 AMOTL2 ANKRD13A ANKRD28 APBB2 APLP1 APOE ARFIP1 ARHGAP11A ARHGAP17 ARID4B ARID5B ARL13B ARRDC2 ARRDC3 ATAT1 ATF7 ATL3 ATOX1 ATP1B3 ATP2C1 ATRN B3GALT5 BACE1 BAG6 BAZ2B BBX BCAP31 BICC1 BMP2K BNIP3L BPGM BUB3 CACHD1 CACYBP CAMKMT CARHSP1 CASC3 CASKIN2 CAVIN3 CBFB CBL CBX3 CCDC47 CCDC50 CCDC91 CCNDBP1 CCP110 CCT7 CD81 CDC37L1 CDK18 CDK19 CDKN1B CDR2L CENPL CEP104 CEP120 CEP97 CETN2 CFDP1 CHMP1A CHMP2B CHMP5 CHTOP CHURC1 CILK1 CIPC CLCN3 CLDN11 CLDND1 CLIC4 CLIP3 CLMN CLNS1A CNP CNTN2 COL6A3 CPD CPOX CREB1 CREB5 CRIPT CRKL CRTC3 CRYAB CRYBG3 CSNK1A1 CSRP1 CTNNA1 CTNNA3 CTTNBP2NL CWC27 CYB5D2 CYSTM1 DAAM2 DAZAP2 DCTN1 DDA1 DDR1 DEGS1 DENND5A DESI1 DGCR2 DHRS1 DHX40 DIABLO DIP2A DIP2B DIS3L DIXDC1 DNAJC12 DNAJC24 DOCK5 DPF2 DPM2 DPY19L1 DPY19L4 DPY30 DPYSL2 DSCAML1 DSTYK EAF1 EBP EDIL3 EEIG1 EFCAB14 EFHD1 EFNB3 EID1 EIF3G EIF4G2 ELAVL1 ELF2 ELL2 ELOA ELOVL5 ELOVL7 EMC8 EML1 ENDOD1 ENPP4 EPN2 EPS15 EPS8L3 ERBIN ERCC6L2 ERGIC3 ERH ERLIN2 ERMP1 ERRFI1 ESD EXOSC2 FA2H FADD FADS6 FAIM FAM168A FAM171A1 FAM222A FAM53B FBXO7 FBXO8 FDFT1 FGF1 FGFR2 FHDC1 FIGN FIZ1 FKBP9 FKTN FMNL2 FNTA FOXJ2 FOXN2 FOXN3 FRMD4B FRYL FXR1 FZD5 FZD7 GAB1 GABARAPL2 GALNT1 GALNT16 GALNT2 GALNT6 GAMT GATAD2A GCAT GCLM GEMIN8 GJC3 GLMP GLRB GMFB GNAO1 GNG12 GORASP2 GPR137B GPR155 GPRC5B GPT2 GRB14 GSS GSTO2 GSTP1 GTF2A1 GTF2F1 GYG1 H1-4 H2AZ2 HACL2 HDAC11 HEG1 HEPACAM HGS HHIP HIP1 HMGN2 HMOX2 HS1BP3 HSD17B12 HSP90AB1 IFT25 IGSF11 IKZF2 IL6ST INSC INSIG2 IPO13 IQCK IRAK4 IRS2 ITPK1 JAM3 JKAMP JMY JUP KANK1 KAT2B KAT6A KCNA1 KCNA6 KCTD3 KHDRBS1 KIF13A KIF13B KIF3C KLF13 KLHL27 KLHL5 KNDC1 LAMC1 LAMP1 LARP1 LARP1B LDAF1 LDAH LDLRAD3 LIFR LIG3 LIMS1 LIN52 LIN54 LLGL1 LLPH LMF1 LRRC1 LRRC8B LRRC8D LSS LYAR LZTS2 MACROD1 MAD2L2 MAF1 MAG MAGT1 MAP7 MAPK8IP1 MAST4 MAVS MBTPS1 MDC1 MDM2 MED21 MED7 MEGF10 MFSD6 MGAT3 MGRN1 MICU2 MINDY1 MITF MOBP MOG MRPL36 MRPL41 MRPL43 MSN MTA3 MTBP MTCL2 MTMR14 MTUS1 MYO1D MYO6 MYRF NAXD NDRG1 NDUFB4 NECAP2 NEDD1 NEK7 NFASC NFIA NIPSNAP3B NKAIN2 NKAP NKD1 NKX6-2 NME2 NONO NOP10 NRAP NUDT4 NUDT7 NUP62 NXT2 OCIAD1 OPALIN ORMDL1 OSBP OSER1 OST4 OSTC OTUD6B P4HB PACS2 PAFAH1B1 PALS1 PARP4 PCYT1B PDLIM2 PDXDC1 PDZD8 PEX2 PEX5L PHACTR2 PHC1 PHGDH PIGH PIGT PIK3C3 PIK3IP1 PIK3R1 PIM3 PLCL1 PLD1 PLEKHA1 PLEKHF1 PLEKHG1 PLEKHH2 PLP1 PLS1 PLXNB3 POGK POLR3G POP4 POP7 PPIA PPID PPP1R15B PPP1R16B PRDX1 PRDX4 PRKAA1 PRKACB PROX1 PSEN1 PSENEN PSMA6 PSMB2 PSMG1 PTPDC1 PTPN11 PTPN13 PTTG1IP PUF60 QDPR QKI QPCTL R3HCC1L RAB22A RAB29 RAB31 RAB33B RAB4B RALGDS RALY RAP1A RC3H1 RCAN2 RCBTB1 RDX REEP3 REEP5 RELA RELL1 RFFL RFK RFTN2 RFWD3 RGS3 RHOA RHOB RHOC RHOG RHPN2 RLIM RMDN3 RNF125 RNF141 RNF144A RNF20 RNF216 RPA1 RPL34 RSU1 RTKN2 S1PR5 SACK1D SAMD4B SAMD8 SARAF SBDS SBF1 SC5D SCAMP4 SCD5 SCYL1 SEC23B SECISBP2L SELENBP1 SELENOP SEMA4D SEMA6A SERBP1 SERPIND1 SF1 SFT2D1 SFT2D2 SGK3 SGSH SH3BP5 SH3TC2 SHMT1 SHROOM1 SHROOM2 SIK3 SIKE1 SLAIN1 SLAIN2 SLC15A4 SLC25A13 SLC26A11 SLC29A3 SLC35A4 SLC48A1 SLC49A4 SLC6A1 SLC71A2 SLC9D1 SMIM1 SNAP29 SNAPC5 SNRNP27 SNX24 SNX30 SNX33 SOX10 SOX8 SP2 SPAG9 SPART SPATA13 SPECC1L SPNS2 SPOCK1 SPSB1 SPTLC2 SQOR SREBF1 SRP68 SRSF3 SSPN SSR1 ST6GAL1 ST6GALNAC3 STARD3 STXBP6 SUCO SULF2 SUOX SURF6 SV2A SYPL1 SYS1 SYT11 SZRD1 TAB2 TAPT1 TBC1D16 TBCCD1 TBCD TCAIM TECR TET3 TFDP2 TGFBI TIMM17A TIMM8B TJP2 TLE3 TLN1 TM2D2 TMBIM1 TMC7 TMED10 TMEFF1 TMEM123 TMEM178B TMEM220 TMEM229A TMEM33 TMEM43 TMEM63A TMEM80 TMEM98 TMEM9B TMF1 TMOD2 TMTC2 TNFAIP6 TOB2 TOM1 TPPP3 TRAF6 TRAPPC10 TRIM13 TRIM28 TRIM3 TRIM59 TSG101 TSHZ1 TSPAN15 TSPAN2 TTYH2 TUBB4A TWF1 TXNDC16 UBE2D1 UBE2L3 USP22 USP30 USP54 USP6NL UTP11 UTP6 VAMP3 VAPA VCP VEZF1 WASF2 WIPF1 WIPI1 WNK1 WNT3 WRN WWP1 YBX1 YIPF1 YPEL2 ZBTB39 ZC3H4 ZDHHC9 ZHX2 ZMAT5 ZNFX1 ZZZ3

Column: mmc5.xlsx-M14_profile-Gene
Genes (555): AAMP AARD ABAT ACHE ACSS3 AFTPH AGPAT1 AGPAT5 AHCYL2 AK1 AKR1A1 AKTIP ALG10B ANAPC13 ANKRD40 ANP32A ANP32B AP2S1 ARAF ARF5 ARID5A ARL2BP ARL4C ARL6IP1 ARL6IP4 ARPC4 ASAP3 ASB8 ASPNAT ATF4 ATP11C ATP1B2 ATP5F1D ATP5F1E ATP5MC3 ATP5ME ATP5MF ATP5PB ATP5PD ATP5PF ATP5PO ATP6V0E2 ATPAF2 AURKAIP1 B3GAT3 BAG1 BCKDHA BCL2L12 BCL7C BLMH BOD1 BOLA2 BOLA3 BRI3 BSDC1 BTF3 C12orf57 C1QBP C4B CALB2 CALCOCO1 CALM3 CARMIL2 CCDC174 CCDC34 CCDC6 CCDC61 CCDC85B CCDC9 CCDC92 CD24 CDC42 CDIPT CDK11B CDKN2D CEBPG CEP20 CFAP20 CFLAR CHCHD2 CHCHD3 CHGA CHMP7 CHP1 CISD1 CISD3 CKB CLPB CLTB CMAS CMPK1 CNBP CNIH1 CNIH4 CNPY4 COMMD8 COPS9 COQ7 CORO1C COX14 COX17 COX4I1 COX5A COX6B1 COX6C COX7A2 COX7A2L COX7B COX7C COX8A COXFA4 CPEB3 CPLX1 CPQ CPT2 CRIM1 CRIP1 CTBP1 CTDSP1 CTNNBIP1 CTSD CYB5R3 CYP39A1 DAD1 DBX2 DDX23 DDX28 DDX6 DHDDS DIRAS1 DLK1 DNAJB4 DOLPP1 DPCD DRAP1 DYNC1LI2 DYNLL2 DYNLT3 E2F4 EBF1 EBF3 ECI2 EEF1B2 EEF1D EEF1G EHD1 EI24 EIF1 EIF2B4 EIF3I EIF3K EIF5A EIF5A2 EMC3 EMC6 EPDR1 ERP29 ESYT1 ETF1 EXOSC9 FAHD1 FAIM2 FAM174A FAM32A FAU FHIP2B FIP1L1 FIS1 FLYWCH1 FPGT FRA10AC1 FRS3 FSTL1 FTH1 FUS FXYD7 GADD45G GAR1 GATD1 GHITM GLRX3 GNAI2 GNG3 GPANK1 GPD1 GPX4 GUK1 H1-10 HAGHL HAP1 HAUS1 HBEGF HCFC1R1 HDGF HDLBP HEXA HINT1 HINT3 HIP1R HMGN5 HNRNPA2B1 HNRNPUL2 HOPX HOXA7 HOXB5 HOXB8 HOXC10 HOXC4 HSPA9 HYPK ID4 IDE IFRD1 IGBP1 INAFM1 IPMK JUND KATNAL1 KCTD2 KIF1C KLC1 KRT222 KXD1 LAMTOR1 LARS2 LHFPL4 LIMK1 LMF2 LMTK1 LPIN1 LYPLA2 LYSMD2 MAB21L2 MAP1LC3A MAP7D2 MAPRE1 MAPRE3 MBP MGST3 MICOS10 MKRN1 MOB4 MORF4L1 MPC1 MPC2 MRPL12 MRPL14 MRPL28 MRPL30 MRPL42 MRPL47 MRPL52 MRPS15 MRPS18A MRPS18C MRRF MSANTD4 MSL3 MSMO1 MTHFD2L MTX2 MYH14 MYL6 NAB1 NACA NACC2 NCBP2 NDN NDRG2 NDUFA2 NDUFA3 NDUFA5 NDUFA8 NDUFB10 NDUFB3 NDUFB7 NDUFB8 NDUFC2 NDUFS4 NDUFS6 NDUFV2 NEDD8 NEFH NFKBIL1 NGDN NGRN NME1 NOD1 NOL7 NPC2 NPEPL1 NPM1 NRDE2 NRIP2 NUB1 NUCLEOLIN NUDCD2 NUDT3 NUDT6 NUS1 OAZ1 OAZ2 OGFOD2 ORAI3 OSBPL7 PACSIN3 PAIP1 PAM16 PARN PCNP PCP4L1 PCSK1N PDK4 PDLIM5 PEBP1 PEF1 PELI2 PELP1 PFDN2 PFDN5 PFN1 PGAP2 PGRMC1 PGRMC2 PIH1D1 PIN4 PINK1 PITPNB PLEKHB2 PLEKHM2 PNKD POLR1D POLR2I POLR2K POLR2L POLR2M PPDPF PPP1R8 PPP4C PREB PRKACA PRKAR1A PRKAR2A PRPH PRR13 PRXL2B PSAP PSMA4 PSMB1 PSMB4 PSMC5 PSMD13 PSMD9 PSME1 PTP4A2 PTPA PURA RAB11FIP4 RAB3A RAB5B RAB9B RACK1 RAN RANBP3 RBM18 RER1 RET RETREG2 RFTN1 RGS17 RNASEH2A RNASEK RNF146 RNF208 RNMT RP9 RPA2 RPL11 RPL12 RPL13 RPL13A RPL14 RPL15 RPL17 RPL18 RPL18A RPL21 RPL22 RPL22L1 RPL23A RPL24 RPL27 RPL3 RPL35 RPL36A RPL37 RPL37A RPL38 RPL39 RPL41 RPL7 RPL7A RPL8 RPL9 RPLP1 RPLP2 RPN1 RPP25L RPS10 RPS11 RPS12 RPS13 RPS14 RPS15 RPS16 RPS17 RPS18 RPS20 RPS21 RPS23 RPS24 RPS25 RPS27A RPS28 RPS29 RPS3 RPS4X RPS5 RPS6 RPS7 RPS8 RPS9 RPSA RRP7A RSL24D1 RTN3 RTN4IP1 RYK S100A13 S100A6 S100B SCAMP2 SCAMP5 SCAND1 SCOC SDHC SELENOK SELENOW SGK2 SGPP1 SGTA SIL1 SKP1 SLC16A1 SLC17A6 SLC25A1 SLC25A10 SLC35B2 SLC39A7 SLC7A6OS SMAD1 SMARCC2 SMDT1 SMS SMYD2 SNN SNRPD1 SNRPD2 SNRPE SNRPG SNX17 SNX4 SNX5 SOD1 SPARC SPTSSA SREBF2 STARD3NL STK11 STK24 STMN2 STMN3 STMN4 STUB1 STX4 SUDS3 SUMO1 SWI5 SYNCRIP SYNE3 SYNM TAF15 TALDO1 TAOK2 TCEAL8 TERF2IP TFPT TGFBRAP1 THAP3 TIMM13 TKT TLE5 TLK2 TMED3 TMED9 TMEM101 TMEM165 TMEM192 TMEM255A TMEM256 TMEM97 TMPRSS5 TMUB1 TNFRSF21 TOMM6 TOMM7 TPM4 TPT1 TRAPPC2L TSC22D3 TSFM TSHZ2 TSN TSPAN17 TSPYL4 TUBA1B TXNL1 UAP1L1 UBE2Q2 UBE2Z UBFD1 UBL5 UBQLN1 UBQLN4 UCHL1 UQCC2 UQCC5 UQCR10 UQCR11 UQCRB UQCRH UQCRQ USE1 USPL1 VEGFB WDR1 WDR89 YWHAG ZBTB12 ZC3H18 ZCRB1 ZFAND3 ZFTRAF1 ZMAT2 ZNHIT2

Column: mmc5.xlsx-M20_profile-Gene
Genes (294): A2M ABCB7 ABHD3 ABLIM3 ACTR8 ADAMTS18 ADPRHL1 AFAP1L2 AK4 ALDH1A1 ALPK2 ALS2 AMER1 ANGPT1 ANK1 API5 AQP6 ARHGAP31 ARHGAP5 ARHGEF33 ARHGEF7 ASPH ATL2 ATP2A3 ATP2B3 B3GNT5 BARHL2 BCL6 BMP5 BPIFB2 BRPF1 CACNA2D2 CALB1 CALN1 CAMK2D CASP8AP2 CBLN1 CBLN3 CCDC63 CCDC69 CCNE2 CCNG2 CD70 CDC42EP4 CDH1 CDK20 CEP76 CERK CHAMP1 CHD7 CHN2 CKAP5 CNKSR3 CNST COMP COPB1 CORIN CREBRF CREG1 CRY1 CSDC2 DACT1 DAO DDX3X DGKD DHRS13 DIPK1A DNER DOC2B DYM EDNRB EN2 EOMES ERC1 ESF1 ESRRB ESRRG ETNPPL ETV1 EXOC3L1 FAM107B FAM184A FAM199X FAT1 FAT2 FBXO3 FEM1C FGF7 FSTL5 FZD1 GABPB2 GABRA6 GALNT7 GDF10 GIT2 GLA GNG13 GPR22 GPR37L1 GPR63 GPSM1 GRB7 GRIA4 GRID2 GRID2IP GRM1 GSTCD HES3 HIPK1 HOMER3 HPCAL1 HSP90AA1 ICMT IFFO2 INPP5A INTS14 INTS4 IREB2 ITGB5 JADE1 JAML KCNC3 KCNG4 KCNJ12 KCNK10 KCTD12 KCTD8 KDM5C KDM6A KIF26B KIT KLF7 KRT25 LANCL3 LDOC1 LGR5 LHX1 LIN7A LNX2 LPP LRCH3 LRIG1 LYN LYPLA1 MAML3 MAPRE2 MARVELD2 MCC MDFI MEGF11 METTL15 MINDY2 MMP24 MREG MRLN MSX2 MTCL1 MTMR4 MTREX MTSS1 MYBL1 MYBPC1 MYBPC3 N4BP1 NEB NEUROD1 NFE2L2 NFYC NHLH2 NLRP10 NOA1 NREP NRK OLFM3 OSBPL11 PAIP2 PATJ PBRM1 PCP2 PCTP PDE1C PDE5A PDE9A PEG10 PIK3CA PIK3R3 PIP5K1B PKIB PKP3 PLCXD3 PLD5 PLEKHD1 PPM1D PPP1CC PPP1R17 PPP2R1B PTPN21 PVALB RAB30 RABGGTB RBBP5 RCAN3 REC8 RELN REV3L RGS8 RIF1 RMND5A RNF123 RNF152 RNF19B RO60 RPS6KA1 RRAGB RRM1 SAAL1 SBK1 SDCBP SEPHS1 SERPINF1 SGPP2 SIRT1 SKOR2 SLA SLC1A3 SLC1A6 SLC22A15 SLC35G2 SLC38A1 SLC4A4 SLC5A1 SLC9A3 SLC9A7 SMCR8 SMPX SNRK SOCS4 SORL1 SOS2 SOWAHB SPATA20 SPECC1 SRGAP2 STAC STAG2 STAT5B STEAP2 STIL STK17B STK32A STRN3 STX18 SUSD6 SUZ12 SVEP1 SYCP1 SYT2 SYT9 TARS1 TFAP2A TFAP2B TIAM1 TIGD5 TLCD4 TLL1 TMEM51 TMX2 TPRN TRAF1 TRIM62 TRIM67 TRIOBP TSPAN9 TTLL5 TTR TUBA8 UBA3 UBASH3B UNC13C VPS26B VWDE WAPL WNT7A WSCD2 XIAP XK XRCC2 YTHDC1 ZFX ZIC1 ZIC2 ZMIZ1 ZRANB1 ZSWIM5

Column: mmc8.xlsx-Overlapping_genes-M9_Voskuhl_01
Caption: to our OL-derived networks to determine if there was significant overlap (Figures S9–S11 and **Table S7**)  Table S7. Gene overlap between OL modules, disease modules, and perturbation modules, related to Figures 5, 6, and 7
Genes (324): ABCA2 ABL1 ACAP2 ACOT7 ACTR1A ADAMTSL4 ADH5 ADIPOR2 ADO AK3 ANKRD13A APBB2 APLP1 ARL13B ARRDC2 ARRDC3 ATAT1 ATL3 ATP1B3 ATP2C1 B3GALT5 BACE1 BAZ2B BCAP31 BICC1 BNIP3L BPGM CARHSP1 CAVIN3 CCNDBP1 CCP110 CD81 CDC37L1 CDK18 CDK19 CDR2L CEP104 CEP120 CEP97 CILK1 CLDN11 CLDND1 CLIC4 CLMN CNP CNTN2 COL6A3 CPD CPOX CREB5 CRIPT CRYAB CRYBG3 CSRP1 CTNNA3 CYSTM1 DAAM2 DDR1 DEGS1 DENND5A DESI1 DHX40 DIABLO DIP2A DIP2B DIXDC1 DNAJC24 DOCK5 DPY19L1 DPYSL2 DSCAML1 DSTYK EBP EDIL3 EEIG1 EFCAB14 EFHD1 EFNB3 EID1 ELF2 ELL2 ELOVL7 EML1 ENDOD1 ENPP4 EPN2 EPS15 ERBIN ERCC6L2 ERMP1 ERRFI1 FA2H FADD FADS6 FAIM FAM222A FAM53B FBXO7 FDFT1 FGF1 FGFR2 FIGN FIZ1 FKTN FNTA FOXN3 FRMD4B FRYL GAB1 GABARAPL2 GALNT6 GAMT GCAT GJC3 GNG12 GPR155 GPRC5B GRB14 GSS GSTO2 GSTP1 GTF2A1 H1-4 HACL2 HDAC11 HHIP HIP1 HMOX2 INSC IPO13 ITPK1 JAM3 JUP KAT2B KCNA1 KCNA6 KCTD3 KIF13A KIF13B KIF3C KLF13 KNDC1 LARP1B LDAF1 LDAH LDLRAD3 LIFR LIG3 LLGL1 LMF1 LRRC1 LSS LZTS2 MACROD1 MAG MAGT1 MAP7 MAPK8IP1 MAST4 MDM2 MED21 MFSD6 MGAT3 MICU2 MINDY1 MOBP MOG MTA3 MTCL2 MTUS1 MYO1D MYRF NDRG1 NEK7 NFASC NIPSNAP3B NKAIN2 NKD1 NKX6-2 NRAP NUDT4 OPALIN OSBP OSER1 OTUD6B P4HB PACS2 PAFAH1B1 PALS1 PCYT1B PDLIM2 PDXDC1 PEX5L PHC1 PIK3IP1 PIK3R1 PLCL1 PLD1 PLEKHA1 PLEKHF1 PLEKHG1 PLEKHH2 PLP1 PLS1 PLXNB3 POGK POLR3G POP4 PPP1R16B PRDX1 PRKACB PROX1 PSEN1 PTPDC1 PTPN11 QDPR QKI R3HCC1L RAB31 RAB33B RAB4B RALGDS RALY RAP1A RCAN2 RCBTB1 RDX REEP3 REEP5 RFFL RGS3 RHOB RHOG RHPN2 RMDN3 RNF141 RNF20 RNF216 RSU1 RTKN2 S1PR5 SACK1D SBDS SBF1 SC5D SCAMP4 SCD5 SECISBP2L SELENBP1 SEMA4D SEMA6A SEPTIN1 SEPTIN8 SERPIND1 SFT2D1 SGK3 SGSH SH3BP5 SH3TC2 SHROOM1 SHROOM2 SLAIN1 SLC15A4 SLC25A13 SLC26A11 SLC29A3 SLC48A1 SLC71A2 SMIM1 SNX30 SNX33 SOX10 SOX8 SPART SPNS2 SPSB1 SPTLC2 SSPN SSR1 ST6GALNAC3 STARD3 SULF2 SV2A SYPL1 SYS1 SYT11 TBC1D16 TBCD TCAIM TECR TET3 TFDP2 TJP2 TM2D2 TMBIM1 TMEFF1 TMEM123 TMEM178B TMEM229A TMEM63A TMEM98 TMEM9B TMF1 TNFAIP6 TPPP3 TRAPPC10 TRIM13 TRIM3 TRIM59 TSPAN15 TSPAN2 TTYH2 TUBB4A UBE2D1 USP30 USP54 VAMP3 WIPF1 WIPI1 WNK1 WNT3 WRN YPEL2 ZDHHC9

Column: mmc8.xlsx-Overlapping_genes-M9_Malmevik_18
Genes (41): ABCA2 ANKRD13A BAG6 CBL CDR2L CLDN11 CLIC4 CNP CRYBG3 DDR1 DIP2A DOCK5 FA2H FAM222A FGFR2 FOXN3 GALNT6 INSC LAMC1 MAG MOG MYRF NKX6-2 PLEKHA1 PLP1 PLS1 RELA RHOG RTKN2 SEPTIN8 SERPIND1 SH3TC2 SLAIN1 SOX10 SPART SPECC1L STARD3 TMEM63A TRIM3 TSPAN2 WNT3

Column: mmc8.xlsx-Overlapping_genes-M9_Voskuhl_01_Malmevik_18
Genes (36): ABCA2 ANKRD13A CDR2L CLDN11 CLIC4 CNP CRYBG3 DDR1 DIP2A DOCK5 FA2H FAM222A FGFR2 FOXN3 GALNT6 INSC MAG MOG MYRF NKX6-2 PLEKHA1 PLP1 PLS1 RHOG RTKN2 SEPTIN8 SERPIND1 SH3TC2 SLAIN1 SOX10 SPART STARD3 TMEM63A TRIM3 TSPAN2 WNT3

Column: mmc8.xlsx-Overlapping_genes-M14_Rubin_28
Genes (18): ANAPC13 ANP32B BCL7C BRI3 CALM3 CLTB COXFA4 DRAP1 EEF1D HAGHL MKRN1 NDRG2 NDUFA2 POLR2I PREB PRR13 RPL22L1 SOD1
